Source: Rummagene, which extracts columns of genes from supplementary tables. Genes are given as human symbols even where the study used another organism, and not in the table's order.

Genes (7): ATP2A1 CASQ1 MYH2 MYH3 MYH7 MYMK TBP
Column: 41598_2024_Article_79745.nxml-Table_1-Gene

Paper: PMC11579357
